Gene lists read by software from the paper's tables and supplementary files (Rummagene). Names were converted to human gene symbols, whatever the organism studied; row order is not kept.

Genes (6): C2, C3, C4A, C5, C6, C7
Column: pone.0278863.s007.docx-0-Item; pone.0278863.s006.docx-0-Raw_Score; pone.0278863.pdf-1-Unnamed_0
Caption: change in item difficulty, rather than person ability, from before surgery to after surgery (**S3 Table**)  Assessment of differential item functioning for pre vs. post-operative groups.Data analyzed through racked approach. Total N = 934; 38 subjects were missing at least one item response for both pre- and post-operative Catquest-9SF; subjects with missing data were still accounted for according to the conversion table for logit scores. DIF: Differential item functioning. SE: Standard error.(DOCX)  Click here for additional data file

Paper: PMC10325044
